Paper: PMC5619949
Gene lists read by software from the paper's tables and supplementary files (Rummagene). Names were converted to human gene symbols, whatever the organism studied; row order is not kept.

Column: elife-27402.nxml--Gene_name
Caption: with the DMSO control. Interestingly, ten of these sites are located in six proteins (**Table 1**)  SUMO-modified lysine residues in U2 snRNP proteins upregulated by hinokiflavonePRPF40ASF3B2SF3A2SNRPD2U2SURPSF3B1
Genes (6): U2SURP SNRPD2 SF3B2 SF3B1 SF3A2 PRPF40A
